Paper: PMC7683164
Source: Rummagene, which extracts columns of genes from supplementary tables. Genes are given as human symbols even where the study used another organism, and not in the table's order.

Column: CMMM2020-8836493.nxml--Id
Caption: for each patient was based on the coefficients of each respective signature presented in **Table 1**  Multi-Cox regression analysis of TMB-related signaturesTGM3PROKR1CRABP2CHI3L1PAEPKLRK1SLC32A1SPRR2F
Genes (8): CRABP2, TGM3, SLC32A1, KLRK1, PROKR1, PAEP, CHI3L1, SPRR2F
